Paper: PMC11450450
Gene lists read by software from the paper's tables and supplementary files (Rummagene). Names were converted to human gene symbols, whatever the organism studied; row order is not kept.

Column: DataSheet2.pdf-0-Symbol
Genes (89): ACTB ASH1L ATF2 AURKA AURKB AURKC B2M CARM1 CDYL CIITA DNMT1 DNMT3A DNMT3B DOT1L DZIP3 EHMT2 ESCO1 ESCO2 GAPDH HAT1 HDAC1 HDAC10 HDAC11 HDAC2 HDAC3 HDAC4 HDAC5 HDAC6 HDAC7 HDAC8 HDAC9 HPRT1 KAT14 KAT2A KAT2B KAT5 KAT6A KAT6B KAT7 KAT8 KDM1A KDM4A KDM4C KDM5B KDM5C KDM6B KMT2A KMT2C KMT2E KMT5A KMT5B MBD2 MYSM1 NCOA1 NCOA3 NCOA6 NEK6 NSD1 NSD2 PAK1 PRMT1 PRMT2 PRMT3 PRMT5 PRMT6 PRMT7 PRMT8 RNF2 RNF20 RPLP0 RPS6KA3 RPS6KA5 SETD1A SETD1B SETD2 SETD3 SETD4 SETD5 SETD6 SETD7 SETDB1 SETDB2 SMYD3 SUV39H1 UBE2A UBE2B USP16 USP21 USP22

Column: DataSheet3.pdf-0-Symbol
Genes (89): ACTB AKT1 APCS B2M BIRC3 BPI CAMP CARD6 CARD9 CASP1 CASP8 CCL3 CCL5 CD14 CHUK CRP CTSG CXCL1 CXCL2 CXCL8 DMBT1 FADD GAPDH HPRT1 HSP90AA1 IFNA1 IFNB1 IKBKB IL12A IL12B IL18 IL1B IL6 IRAK1 IRAK3 IRF5 IRF7 JUN LBP LCN2 LTF LY96 LYZ MAP2K1 MAP2K3 MAP2K4 MAP3K7 MAPK1 MAPK14 MAPK3 MAPK8 MEFV MPO MYD88 NAIP NFKB1 NFKBIA NLRC4 NLRP1 NLRP3 NOD1 NOD2 PIK3CA PRTN3 PSTPIP1 PYCARD RAC1 RELA RIPK1 RIPK2 RPLP0 SLC11A1 SLPI SUGT1 TICAM1 TICAM2 TIRAP TLR1 TLR2 TLR4 TLR5 TLR6 TLR9 TNF TNFRSF1A TOLLIP TRAF6 XIAP ZBP1
